Paper: PMC13781068
Source: Rummagene, which extracts columns of genes from supplementary tables. Genes are given as human symbols even where the study used another organism, and not in the table's order.

Column: mmc1.pdf-0-Gene
Genes (9): JAK2 SIRT1 SIRT2 SIRT3 SIRT4 SIRT5 SIRT6 SIRT7 STAT3
